Paper: PMC13702767
Source: Rummagene, which extracts columns of genes from supplementary tables. Genes are given as human symbols even where the study used another organism, and not in the table's order.

Column: v1.xml-Table_1-Gene
Genes (6): DHFR, FOLR1, MTHFR, MTR, MTRR, RFC1

Column: v1.xml-Table_3-Enzyme
Genes (9): DNMT1, DNMT3A, DNMT3B, EZH2, PRMT1, PRMT5, PRMT7, PRMT8, SETD1A
